Paper: PMC8651709
Gene lists read by software from the paper's tables and supplementary files (Rummagene). Names were converted to human gene symbols, whatever the organism studied; row order is not kept.

Column: fncel-15-749587.nxml--Molecules_Genes
Caption: AD. Accumulating evidence implicates diseased or weakened microglia as important mediators in AD pathology (**Table 1**)  The pathological and protective mechanisms of microglia involvement in ADSR-ACD36RAGEAPOECR1TREM2CD33ABCA7NLRP3SOCSCX3CR1CSF1RHMGB1/RAGE signaling pathways
Genes (6): CSF1R, CISH, NLRP3, MSR1, CD36, CX3CR1
